Paper: PMC10644381
Gene lists read by software from the paper's tables and supplementary files (Rummagene). Names were converted to human gene symbols, whatever the organism studied; row order is not kept.

Column: DataSheet_1.xlsx-Supp_Table1_regulon-Unnamed_0
Caption: Count matrix of AML patients from GSE146173 database  Click here for additional data file
Genes (378): ZBTB7A, ZIC3, ZNF879, EGR2, OVOL1, ERG, LHX6, E2F3, HES7, ZNF524, GFI1, POU2F3, EBF1, BARX2, HES1, ELK3, TBX6, EGR1, ZNF771, HNF4G, ZNF317, USF1, RFX3, ZNF667, SHOX, ZNF442, ELF1, AR, ETV7, HOXB3, ZNF692, ZNF704, ETV2, NPAS2, SMAD3, PRDM1, SOX5, VSX1, E2F2, HOXC8, RARA, HOXA13, FOSL1, ESR1, CREB1, FOS, POU2F2, HES5, JUN, NR6A1, FOXG1, HOXB4, MAFK, FOXF2, ZNF616, BHLHE41, LHX2, BARX1, BACH1, NFIC, GABPA, ZNF486, ONECUT2, NFKB1, E2F7, TFE3, NFATC4, HSF1, CEBPA, ETV5, ETS1, TFCP2L1, CEBPE, SOX15, POU6F1, HOXA4, ASCL1, ZIC5, PPARG, GSX2, JUNB, KLF3, LEF1, TEAD4, UNCX, HOXD1, ZKSCAN1, ELF4, ZBTB2, ELK1, TBX4, POU3F2, ZNF441, NFYB, MZF1, ZNF584, JUND, NFIL3, HMBOX1, VEZF1, GATA2, TBP, TCF7L1, SP3, SOX17, SPI1, HINFP, IRF2, ATF2, ZNF45, BCL6B, CRX, ZFP3, HES6, KLF12, HOXB5, TLX2, E2F1, SOX4, ZNF550, CREB3, ZNF613, XBP1, HOXC10, SHOX2, STAT2, ZNF496, CEBPG, TCF7L2, TFAP2A, KLF10, TFAP2B, ZNF200, HOXB7, NR1I2, NR2C2, MYC, MYF6, TFEB, ZNF662, TCF3, HOXD9, KLF13, ZNF133, KLF5, PBX2, ATF3, GRHL2, USF2, THRA, LBX1, ZBTB7B, HAND2, SREBF1, POU2F1, ZNF597, GLIS3, ZNF28, ZNF780A, DMBX1, NFE2L1, PDX1, ALX4, ZNF671, BMAL1, BHLHE40, CUX2, ATF4, STAT1, ZNF479, PAX5, LBX2, HOXD3, ATF7, IRF5, SRF, ZBTB18, LHX1, MTF1, ZNF333, ZNF784, DBP, CUX1, HOXA2, ZBTB33, GATA1, HOXA9, HIC1, FOXO1, FOSB, CDX2, RFX1, ETV4, FOXO6, NANOG, KLF4, NFATC1, PBX1, HNF4A, NFKB2, TFAP4, TBX21, DPRX, MYCN, BATF, KLF9, ZNF3, KLF6, MSX2, FLI1, MITF, GATA6, ZFP1, FOXL1, GCM1, NFATC2, DLX1, ETV1, CEBPD, MEIS1, ZNF8, SPIB, ZNF101, MYB, HNF1A, ETS2, PITX1, ZNF354C, ZNF713, E2F8, DLX6, YY1, EHF, RXRG, FOXI1, ZBTB43, IRF9, SPIC, HDX, SOX8, POU3F3, TFAP2C, NR1I3, ZNF181, ZNF580, TCFL5, RXRB, ELF5, POU3F1, DLX2, FOXJ3, ZNF354A, FOXP2, GFI1B, ZEB1, ZNF707, ZNF430, ZNF202, EOMES, MAF, ZNF267, SMAD5, NR4A1, FOXD1, POU5F1, CREB3L1, RARB, NR2E1, ZBTB14, IRF6, BACH2, OTX1, ZNF154, NR2F1, ZNF12, BCL11A, ZNF449, NR2F6, ELF3, MAFA, TCF7, ZNF225, MAFG, GATA3, NR3C1, SREBF2, THRB, CLOCK, ZFP69B, EN1, ZNF740, NR1H4, NFE2, DLX3, SOX7, ZNF169, RXRA, YY2, ZNF143, ELK4, STAT3, HNF1B, TF, NR5A1, RFX5, SP4, MAX, HIF1A, EVX1, SOX9, EMX2, RELA, ZFHX3, WT1, FOSL2, IRF3, GSC, SOX18, RFX4, FOXD2, ZNF223, ETV3, THAP1, ZKSCAN3, POU1F1, ZNF749, FOXA3, ZNF266, HOXA1, MAFF, ZBED1, MYOG, HOXB2, MAFB, GLI3, RFX2, BCL11B, RUNX3, ZFP42, CREM, MSC, BATF3, SP1, DLX4, ETV6, ATF6, NRF1, ZNF792, ZNF257, ELF2, ZSCAN9, NR1D1, IRF7, TP73, IRF8, ZNF716, NHLH1, HOXB8, SOX10, E2F6, RARG, SOX2, EGR3, NFATC3, ZNF74, KLF2, MXI1, MSX1, ERF, TFDP1, SOX6, IRF4, NFIA, IRF1, CEBPB, HOXB6, VDR, NKX6-3

Column: DataSheet_1.xlsx-Supp_Table1_TF-Inactive_variable; DataSheet_1.xlsx-Supp_Table1_TF-Active_variable; DataSheet_1.xlsx-Supp_Table1_TF-gene
Caption: Count matrix of AML patients from GSE146173 database  Click here for additional data file
Genes (376): ATF3, RELA, TFAP2A, ZNF333, DLX2, POU2F1, ZSCAN9, HIF1A, HOXD1, NR1D1, ZNF784, NFE2L1, LBX1, KLF2, ETV2, ELK1, TFEB, PBX2, CEBPG, KLF6, GCM1, CREB1, ZEB1, POU5F1, MSX1, NR2F1, SOX8, CEBPD, ERG, POU3F3, ZNF792, SOX15, SOX4, ZNF707, NR5A1, ZNF257, EN1, ZNF354C, NR6A1, ERF, SHOX, WT1, EHF, MAF, RFX3, ZNF181, ZNF584, EGR1, CEBPE, HOXA2, SREBF2, LBX2, NR1H4, NFIC, NR4A1, SREBF1, ESR1, HES5, ETS2, ZNF704, ELF2, KLF3, MSC, RARG, IRF9, NFATC3, E2F3, HNF1A, HES7, TBX4, PAX5, ZNF441, MXI1, ZFP3, ZNF616, IRF4, TFDP1, TP73, ZNF713, ZNF597, VSX1, KLF9, BHLHE41, NFIL3, FOXJ3, AR, IRF6, BATF3, MITF, ONECUT2, FOXG1, MEIS1, ZNF169, RFX1, POU3F2, NFATC1, TEAD4, MAFA, PPARG, ZNF667, TLX2, MYCN, RXRG, ATF6, NFKB1, NHLH1, ZNF442, TCF7L2, BHLHE40, SOX9, HMBOX1, SPI1, JUN, CUX1, ETV1, ZNF3, ZNF267, NRF1, ZBTB7B, BARX1, ZBED1, STAT2, ZNF496, NR2F6, NFE2, DBP, ZNF266, HOXC10, ZKSCAN1, NFKB2, FOXD1, ETV7, SHOX2, MYB, SOX18, BACH2, HNF1B, ZNF550, ETV4, TFE3, ETS1, MAX, E2F8, FLI1, LHX1, GATA2, ATF7, GRHL2, KLF12, DMBX1, ZNF580, TCF7, KLF10, LEF1, RFX5, PBX1, HOXA4, HOXA1, IRF5, FOXP2, ZBTB18, ZNF317, ATF4, SP4, MAFF, ZNF771, CREB3, GFI1, TBX6, HNF4A, ZNF613, SP1, ZNF225, THAP1, ZNF749, SMAD3, EVX1, BCL11B, POU6F1, GLI3, UNCX, HOXD9, TCF3, RFX4, YY2, ZKSCAN3, NR2E1, MAFK, GSX2, ETV3, POU1F1, ZNF879, POU3F1, SOX10, CDX2, EMX2, ZNF354A, LHX2, IRF8, USF1, IRF2, STAT1, SMAD5, FOXF2, ZNF200, NR2C2, E2F2, CUX2, OTX1, EGR3, HOXA13, SRF, TBX21, GATA3, ZNF12, NFATC2, ASCL1, TFAP2B, E2F1, SOX5, HOXB8, HSF1, CREM, HOXC8, HAND2, MYC, FOXD2, CREB3L1, ZNF524, USF2, NFIA, HIC1, E2F6, NFATC4, ZNF45, SOX17, ZFP42, EOMES, ZNF671, ELF3, ZNF101, BCL11A, BMAL1, ZNF692, MYF6, ELK3, MTF1, RXRB, CLOCK, FOXL1, NANOG, ZNF486, HOXD3, HOXB4, DLX3, FOXA3, HNF4G, FOXO6, KLF5, DLX1, ZBTB33, SPIB, ZNF202, POU2F3, FOSB, MAFG, ZNF8, RARB, YY1, RARA, ELK4, ZNF780A, ATF2, ZNF716, KLF4, ELF5, RFX2, EGR2, DLX6, ELF1, PITX1, MSX2, VDR, ZBTB7A, ZNF223, IRF3, HINFP, BARX2, OVOL1, ZIC5, CRX, E2F7, ZNF430, KLF13, BACH1, HES1, JUND, HOXB5, XBP1, GABPA, ZNF74, HOXA9, SPIC, ETV5, TFAP4, ZNF133, TCFL5, IRF7, CEBPB, SOX7, THRA, SP3, SOX2, ZBTB2, FOSL1, NPAS2, HDX, BCL6B, ZIC3, THRB, GSC, HOXB6, DLX4, GLIS3, HES6, POU2F2, TCF7L1, ZNF740, NFYB, ZBTB43, ZFP1, ZNF449, SOX6, IRF1, TFAP2C, BATF, GATA1, NR1I2, MAFB, EBF1, FOS, GFI1B, ZNF28, ZBTB14, PDX1, ETV6, ALX4, STAT3, ZNF662, TFCP2L1, MYOG, RXRA, VEZF1, CEBPA, DPRX, ZFHX3, ZFP69B, ZNF479, PRDM1, ELF4, MZF1, RUNX3, HOXB7, GATA6, HOXB2, ZNF143, LHX6, JUNB, FOXO1, FOSL2, TBP, NR1I3, FOXI1, ZNF154, NR3C1, HOXB3

Column: DataSheet_1.xlsx-Supp_Table2_Network-Unnamed_0
Caption: Count matrix of AML patients from GSE146173 database  Click here for additional data file
Genes (354): EME1, AAK1, MPEG1, CCND1, POU4F1, RPL30, RPL34, KIF11, MND1, SERPINA1, CLEC7A, IRS2, UBE2C, RPL23A, RAD51AP1, RPLP0, USP1, CDKN3, RPS29, CENPE, NEK2, YEATS4, HLA-DPA1, WDR76, PTGFR, BTG1, CD74, PLK4, ZNF608, TMEM70, HNRNPA1, RPL18A, GIMAP4, PLK1, CKAP2, HMMR, MELK, FGL2, RPL10A, RPL31, HLA-DMB, CEBPB, PPARGC1A, SCML1, SPINT2, SLC11A1, ANLN, VAPA, CD14, RPL8, NUSAP1, GMNN, RPS3, ATAD2, SSRP1, RPL29, NSD2, E2F7, SMC2, BPI, RPL4, RPS27A, TIMELESS, CCNA2, RACK1, RPL27, HMGB1, PRC1, RPS27, HLA-DOA, HLA-DRB5, AEBP1, RPLP2, SGO1, APEX1, FCN1, CLSPN, PHB2, PCNA, TMEM170B, RPLP1, CTSS, C3AR1, DIAPH3, RAB27B, PRIM1, RPS8, IL31RA, PTGER3, DEPDC1, RPS20, LYZ, HLA-DQB1, RPL27A, SPC25, EIF3F, SKA3, CLEC4E, DHFR, CCNB2, CCNL1, CENPS, E2F8, ASPM, MEX3A, RPL13A, ROBO1, FOXM1, RPS9, RPS11, RFX8, CCNB1, HELLS, IL17RA, LRP6, TNFAIP2, SHCBP1, SIRPB1, MMRN1, CDK1, PA2G4, ACTG1, MAD2L1, CD70, VMP1, RPSA, RPS13, RRM1, RPS10, CENPN, EXO1, RPS21, FGR, LGALS3, RPL18, UBA52, RPL24, RPL35A, STIL, BCL6, MIF, RPL32, TPT1, RPL35, H2AZ1, IFNGR1, BUB1, BUB1B, RPL13, TOP2A, LRP1, FBXO5, CENPF, RPL37A, CIP2A, KIF20A, TLR4, BTF3, FPR1, TMEM106C, NUF2, MCM3, IFI30, TROAP, NCF2, ESPL1, RPL5, FCER1G, GGH, H1-5, HSPA5, KIF2C, LPL, HK3, MAFB, CES1, MCM10, RPS15A, NUCKS1, RPL15, H3C2, MAP1A, RPL37, RPS14, ORC6, PTCH2, TYMP, PCOLCE2, BIRC5, CD300E, ANXA2, RNASE2, CDCA7L, CENPU, CHST15, RPS7, HLA-DRA, ANGPT1, RPS19, NFAM1, CAV1, RPL11, SMAP2, EIF3E, PLD3, RPS18, ATP5MC2, EEF1G, CDCA5, MCM4, PTTG1, ITGB2, TPX2, PCDH15, SLC25A6, CLEC2L, RPS6, FANCI, SNRPD2, ZFAND5, RAN, RPL17, H2AC14, CENPM, C5AR1, IQGAP3, EIF3L, GDA, STMN1, SHOX2, RPL9, KIF15, RPL28, HLA-DRB1, RPS24, CDC42EP3, MCM8, SPC24, LRRK2, RPS15, NDC80, S100A10, BRCA1, TRIB1, NCAPG, CDCA8, AURKB, KIF4A, POLQ, ANKRD42, MEFV, RPS2, TK1, ADA2, NPM1, RPL22, EIF3K, JUN, RPL6, RPL7A, UBE2T, RPS23, RPL3, FEN1, NASP, THSD7A, RPS28, TTK, TRH, TP53INP2, CAMK1, RPSA2, USP15, MARCKS, CYBB, S100A8, SCUBE1, MCL1, HS3ST4, SAT1, RGS2, RPL10, NCAPH, RPL38, DTL, CDC20, RPS17, S100A9, RPL23, MEGF9, RPS3A, RPL39, RPL14, PARPBP, ECT2, IFNGR2, RPS12, DUT, CD1D, RPS16, CDCA3, LIG1, DLGAP5, RPS5, CIT, KNL1, SERPINB10, ZFR, KIF14, VCAN, LILRB2, CSTA, CENPW, NME1, ZWINT, CR1, CEP55, COL7A1, CKS1B, FAU, RUNX1T1, CD163, SLCO5A1, KIFC1, PCLAF, FANCD2, MKI67, SRGN, FRMD3, HJURP, LYST, ITPKA, CD68, GCSAML, RPL7, HLA-DMA, TYMS, GTSE1, CACNA2D2, LILRB3, RPS4X, CTSH, CKAP2L, RPL19, HLA-DPB1, ESCO2, EEF1A1, EEF1B2, SIX3, RPL26, PCNP, CDC6, RRM2, MDK

Column: DataSheet_1.xlsx-Supp_Table3_CCPgene-gene
Caption: Count matrix of AML patients from GSE146173 database  Click here for additional data file
Genes (154): FGL2, ARL4A, HNRNPA3, TUBA1A, RGCC, CKS2, CENPU, CEBPD, APOOL, NUSAP1, MRC1, PTTG1, FABP5, H2AZ1, CASP8, FCGRT, SMC4, KHSRP, IFI30, TNFSF10, ASPM, CRIP1, MKI67, CST7, CD52, KLF4, MCM4, CD74, RAB32, DNAJC3, HELLS, MID1IP1, CKS1B, CENPK, SLC25A5, FOSB, S100B, PRC1, ANP32E, YWHAB, CCL23, IFI6, PDIA4, RNASEH2C, SRSF3, MRPL3, ZFP36, CPVL, EAF1, CDK4, PCNA, POU2F2, TENT5A, CLSPN, HSP90B1, DHFR, TMEM107, XAF1, FTH1, CFD, CPD, FCER1G, RGS2, TPX2, AP5B1, SCIMP, KIT, HNRNPR, SMC2, ANLN, CCNA2, CFP, HIF1A, BZW2, IFITM2, H2AC20, IGLL1, WBP11, LRPPRC, TMPO, LMNA, CST3, LGALS2, JUN, COTL1, IFT20, KLHL15, H4C3, DNAJC9, RAD51AP1, KIF11, FUT4, PA2G4, SLC44A1, MARCKS, SMAP2, HNRNPA2B1, NUCKS1, MS4A6A, NAMPT, CAPRIN1, HNRNPC, RRM2, PAICS, STMN1, ITGA6, SULF2, MASTL, CDK5RAP2, CD36, MCEMP1, RHOB, YTHDC1, SMC1A, STK17B, P2RX1, MTRF1L, CTSG, BTG1, RAD21, TUBA1B, VAPA, SRGN, LPL, ELANE, HSPA5, HMGB2, PHPT1, ADAM28, SERPINB10, RETN, CENPF, CSF2RA, RNASE3, CXCL8, PDIA6, KIF20B, HOXA10, TOP2A, RNASE2, LBR, HMGB1, NDC80, HMGN2, RANBP1, FPR1, EREG, MS4A3, GADD45B, BIRC5, EEA1, RAN, AZU1, OSBPL1A

Column: DataSheet_1.xlsx-Supp_Table5_ModelGene-Unnamed_0
Caption: Count matrix of AML patients from GSE146173 database  Click here for additional data file
Genes (65): RNASEH2C, AP5B1, HSPA5, IFI30, CD74, POU2F2, SCIMP, CPVL, FOSB, SRGN, SULF2, TNFSF10, CLEC11A, CD52, IGLL1, MS4A3, HLA-DRB1, EREG, RECK, RNASE3, CCL23, CST7, CALR, HLA-DRB5, SPN, COTL1, PDIA4, ELANE, HLA-DQB1, RGCC, FTH1, HLA-DPA1, HLA-DQA1, MX1, RAB32, HSP90B1, TENT5A, CENPU, HLA-DQB2, MRC1, RETN, HLA-DMA, CFD, FGL2, SMC4, HOXA10, LBR, ANP32E, PDIA6, H4C3, CKS2, IFI6, MARCKS, CTSG, LGALS2, MRPL3, HLA-DRA, S100B, XAF1, RNASE2, CENPK, AZU1, CAST, SLC44A1, HLA-DPB1
